Paper: PMC9182421
Gene lists read by software from the paper's tables and supplementary files (Rummagene). Names were converted to human gene symbols, whatever the organism studied; row order is not kept.

Column: molecules-27-03403.nxml--Gene
Caption: the reference gene GAPDH. The primer sequences for the tested genes are listed in **Table 1**  Primers used for RT-qPCR analysisALPCOL1A1OCNVEGFRANKLOPGIL-1βIL-6TNF-αIL-10TGF-βGAPDH
Genes (8): BGLAP, COL1A1, GAPDH, IL10, IL6, TNFRSF11B, TNFSF11, VEGFA
